Source: Rummagene, which extracts columns of genes from supplementary tables. Genes are given as human symbols even where the study used another organism, and not in the table's order.

Genes (1879): XRCC3, ASNS, ZNF677, MZT2A, SDHC, BKGD, CAPN9, POGZ, SULT1A1, MIPEP, PTPRN2, LGALS8, TTC12, PROZ, GSTM4, FAM228A, TYW1, HRAS, CDC7, DRC9, HAUS1, NAXE, CBR1, PWP2, SMIM19, MARVELD1, NAPG, AP4M1, LGALS9B, CYSRT1, IHO1, ZNF780A, IGHMBP2, SNX27, MED15, TRAPPC4, ZNF425, MAPK12, NDUFV3, TAF1C, PRH1, MON1B, CEBPZ, SOHLH2, CEP19, THOC3, RAPGEF3, CD22, DNASE2B, ZNF682, SLC66A1, DLG5, CBL, PPP1R14A, CERS5, XRCC2, ZNF30, CD59, ATP6V1E2, ZNF736, TMEM50B, IMMT, EVA1B, ABCD3, MRPL18, DCTD, SLC38A10, ZBTB49, FAM227A, PPM1N, PARD6B, CASP9, CBLN3, FAHD1, MYL9, UGGT1, MTX2, CPSF1, IZUMO1, DFFB, BSND, DECR2, EEF2KMT, POMZP3, MRPL20, FIGN, TAS2R20, GGA1, FAM194C, POLR2D, ETV7, WDR90, CERS4, PGAP3, NAT8, PITRM1, RPL36AL, SLC25A23, NOC2L, DGCR2, WASHC2C, FPGT, ZNF665, SYN2, UBR4, WDR11, ZSWIM7, NINL, ARHGEF37, NMRK1, PROSER3, GIMAP2, D2HGDH, ITPA, VPS8, FAM47E, UFSP1, GRTP1, ARFIP1, AASDH, ZNF429, ZNF302, RHOT1, NAPRT, DCT, NPIPA1, STX2, ZNF605, UPK3B, HCAR3, MIS12, NMNAT3, PM20D1, ZSCAN1, EAF2, UBE2Q2, IQCN, C19orf81, ZNF436, ZNF257, PLOD2, EEF1AKMT2, SLC67A1, NME1-NME2, TBC1D7, GPR180, HBS1L, RBM23, KIF3A, MTIF3, DYNLT5, RND2, PACS1, DDX11, TMEM231, CLHC1, NPRL3, CCDC169, CEP72, TMEM80, GLDC, OR2B8, EIF5A, ZNF415, DNAJC18, MCM8, WDR75, VMO1, POLI, B3GNT7, ZG16B, NSA2, LDLRAP1, GOLGA6L4, OTUD3, INCENP, ZNF550, METTL27, RRP7A, SEMA4A, C1QL3, PIGN, MICA, GSTT2B, PRPF4, SLFN12, RNF213, ZNF112, P2RY12, PHLPP2, LRRCC1, ZNF772, ZNF589, ETAA1, RSPO4, SLC23A1, ZNF175, ERVK3-1, PPIE, TAF1B, PSG4, HLA-DQB1, DNAJA1, LASP1NB, CA8, CRMP1, AFG2B, SACK1C, PIGP, MRPL42, SNX16, EML3, GNLY, CDH23, TSSC4, POLR1D, RSPH1, MRPL35, LPIN1, C10orf88, ZNF322, CCDC82, SRP14, LONP2, IVD, FKRP, OPN1SW, CMC1, DRG2, SPATA32, NEMP1, ZNF223, NPIPB9, SDCCAG8, NFXL1, GTF2IRD2, EML4, PINLYP, ZNF232, CCDC137, SLC28A2, ART5, MYLK4, TCP11, NICN1, SHPK, MRPS7, TPSB2, MTFR1L, PAAF1, SETD9, RGS14, PSMG1, DXO, UBA52, PRR4, ANXA5, IFITM5, XCL2, TPSD1, SPPL2B, FBXO22, KLHL5, RBM19, LRRC61, BNIP1, CFAP43, LCN15, RITA1, LIME1, SLC30A9, LZTR1, GPR156, APBA1, TDRD5, SMC2, FFAR1, SPMIP8, CHST3, TCTN2, CPVL, AMT, TTC3, VSTM5, ADAMTS13, ZNF597, EBPL, SPOCD1, DISP2, AGAP4, CRHR2, TMC8, IFI27L2, ZNF320, EPHX2, MORN1, KHNYN, NME5, ATRIP, ALDH7A1, RPS24, ASAH2, LRRC27, NPIPA5, NUP210L, CEP85, KANSL2, NUDT2, ARPIN, PILRB, SLC16A4, TMPRSS2, DIPK1C, KHK, CNGA1, CTU2, MXRA7, KCNK17, PSORS1C1, C1QL4, PSMG4, DBNL, ALDH8A1, ZNF253, RIBC2, LYRM4, FAM178B, GSTT2, RBM6, PIDD1, NQO2, SHC2, G6PC2, NOC4L, TRAPPC12, ZNF181, SRMS, ALDH9A1, OGFR, NRG4, ZNF285, OCEL1, GFM1, SYT3, UGGT2, GORAB, GABRR2, VPS28, ODF2L, INVS, DMWD, GOLGA8K, OSGEP, SMTNL1, TBX6, MLST8, ZNF713, KRI1, NOB1, TXN, HDDC2, NMUR1, VN1R1, LGALS2, SERPINB11, ERAP1, FLG, AANAT, CCDC60, FMC1-LUC7L2, FAM221B, PLEC, INPP5E, CEP41, BARD1, OSGIN1, DAGLB, ERAP2, ZNF391, CCZ1, SH3YL1, GAL3ST2, MAP3K11, C15orf40, SAXO2, ASAP1, SLC7A9, ZNF584, CCDC40, SSC5D, SLC25A51, TMEM91, HRNR, CAPN8, NME1, ITIH2, SF3A3, BLVRA, PACSIN3, LCA5L, ANKRD54, AP3S2, CYP2J2, NUTM2E, SFI1, VCPKMT, CD5, CFAP410, NME6, ANAPC13, SPATC1L, PLAAT3, RPLP2, MASTL, WDR45B, PDHX, BPHL, POM121, MRPL30, CDK3, LONP1, ZNF517, ZFP69, ABO, ATAD3C, GPX7, MAP2K5, YBEY, CPT1B, CNIH4, CCNT2, C1GALT1, MROH8, FOXRED1, LDHB, FAM228B, SRGAP2C, ZNF669, RNASEH2C, EMP2, PPA2, SCGN, CABCOCO1, CEP44, SPTBN5, ECI1, PLSCR1, OVCH2, QRICH2, TPRA1, C1QTNF9, ARHGEF39, TTI1, ZNF552, SAMD9L, PGGT1B, BLOC1S3, ATP5IF1, VAPB, HEATR6, VARS2, ACTMAP, CIAO3, ACTN2, FIGLA, ANAPC4, PABPC4, CST2, BHMT2, NDUFS5, HLA-DMA, PRAC2, ATP6V1G2, CARD19, OPRL1, GAA, CYP2D6, DHRS1, MUL1, HELB, CHMP4C, WDR41, FOXRED2, GRHPR, DNAH10, IQCE, MRPS10, CDRT4, TDRD6, LRRC46, CLBA1, TMEM144, NUTM2A, NMRAL1, GNPDA2, ZBTB32, ESS2, ULBP1, CAND1, GPR17, HLA-G, GIGYF1, TIGAR, ZFP57, NSUN7, P2RY11, TMEM232, GNA15, POLA2, CCDC13, HLA-DRB1, ARNT, DHX40, TMEM129, RPL28, CFAP91, NOXA1, CFAP144, TATDN3, PNP, IL32, VPS53, ZNF211, PGPEP1, GTSF1, SPATA6L, TTLL11, FIS1, GPR132, SLC23A3, C8orf33, ZNF155, SFT2D1, CYP4V2, TBKBP1, CENPP, CENPS, ZNF98, WHR1, TMEM132D, PHOSPHO2, LRRC15, PKD1L1, SARS2, TTC38, BLTP3A, SULT1C3, PPP2R1B, ORMDL1, DCUN1D4, SNX31, ATP1A4, POLR2E, SLC4A5, CATSPER2, PGPEP1L, SIGLEC16, DCHS2, ADHFE1, CEP290, RNASEH2B, SLC2A5, CYP2C8, AMTN, ATP5MC2, ADA2, SCO2, STAB2, GATD3, MAVS, ATG10, COX16, GTPBP10, MED28, TMEM132B, GDI2, SEC14L6, RPS26, DNA2, NSUN2, RABL2A, SIGLEC14, ACTR1B, CHURC1, SCAMP5, PAX3, ZNF132, ZNF85, DDO, MYCL, KRR1, CCT8, SMIM12, EEF1AKMT3, SMDT1, TCFL5, ZNF623, NUTM2D, BORA, CBLN1, FHIP1B, METTL16, MUC20, FTCD, DBF4B, ZNF600, CKAP2, ING5, ARMC2, SYCE1L, HFE, MUC12, LSM7, MRPL23, LRPPRC, MCOLN2, MRPL54, ATIC, UVSSA, TMEM26, SAR1A, ZNG1B, PARP2, EFHB, PCDHB11, OMA1, ATRAID, CRYZ, BDH2, SLC25A44, LRRC37A, SPIRE2, NEK1, MAP3K2, ZNF525, DHFR, HSPG2, CFHR3, CGB8, RHCE, AGER, PHYHD1, GGH, GSTO2, GGACT, LRRC4B, MCM7, POLM, ZNF544, PEX1, ARHGAP12, TUFM, RUFY1, TTC39B, ATP6V0E2, ZNF404, CWF19L1, PDCD5, ADORA2B, TMBIM4, FBLL1, C19orf53, PEBP4, DNMBP, PYROXD1, ATP5MC3, ZNF500, BTBD16, UPK3BL1, MORN4, COPG2, ADARB2, CRELD2, SPSB2, GUF1, CHST13, LRRIQ3, DPY19L2, PI4KA, HKDC1, EIF3B, TSPAN17, DRC4, NOTCH4, SCAPER, TRPV2, UNC50, NRXN2, SUMF1, DCAF4, ANO5, SUOX, BTN3A1, NPC1, TMTC4, RP9, POLR1A, RHD, FN3KRP, NAA38, SLC35E2B, ETV4, TCF19, TK2, DNLZ, TREX1, GCC2, HLA-DQA1, PDCD1LG2, LRRC23, ZNF83, FLACC1, RDH13, LIMD1, EXOSC6, PARP14, LHCGR, EXOC3, MRPL21, ZSCAN29, GXYLT2, RBL2, ZNF528, KIFC2, COQ5, CLCN7, ZNF431, ERVV-1, ACSM6, A3GALT2, F2R, ITIH4, CHRNB1, HSPB3, ZNF93, PRPSAP1, ZNF660, CTSB, MAEA, STAP2, GTF2H1, CCDC57, IL17RA, PRMT7, TAPBPL, LIPT1, C6orf163, FBXO17, SPG21, EXOC4, POLR2J2, SURF6, TAS2R4, TAS2R14, CAPZB, ZDHHC7, ZNF718, NOC3L, AGK, GPR27, ZNF384, LEKR1, ZNF333, COMMD4, MX1, IL11RA, NDUFV1, NAGS, TRIM50, CSGALNACT1, NBPF3, SERF1A, PKDREJ, SF3B2, WFDC10B, PYGB, CCDC15, PLEKHH2, C4A, C11orf87, PI4K2B, SH2B1, STYXL1, PPIL2, STMP1, LARS1, C14orf39, TRMO, MTHFD1, AGA, CYP4F8, STPG3, HAGHL, LYSMD4, CHFR, C1orf54, FAM170A, TIPIN, UPF3A, MMP25, PCP2, MTERF4, BIVM, SPDL1, SOX5, ZNF34, NSUN6, GRK4, SPHK2, TMEM266, NAGLU, COL4A2, PSORS1C2, SUSD2, NUP42, LY6D, NPHP4, OSBPL6, NIPSNAP3A, WFDC3, IFT38, CALHM6, TMEM225B, PIANP, CNTN6, CCN6, TRIP6, HMOX2, OCLN, CCDC92, AFF3, FASTKD1, RGS17, DRAM2, NPLOC4, C2CD5, CIB1, TRIM4, ACOT2, PIK3R4, EMC9, IFI16, MLXIPL, KYAT3, THBS3, TRIM65, MCC, DOCK6, PPA1, SNAPC4, PPCDC, OGFOD3, SPMAP2L, FMO4, ABCC8, ALG12, SPATA1, MSH2, ROPN1B, L3HYPDH, FBXW8, KANSL1, CD101, OTOF, HLA-DRB5, SMIM35, DNTTIP1, LINGO4, WDR18, ECHDC3, ANK1, PCBP3, CDK10, ZNF202, CAPNS2, LMF1, DDX25, DIS3L, CDH4, ZFHX2, RPL8, SFTPD, TOGARAM2, AHI1, DHRS4L2, LY75, CNIH1, POC5, SNX32, ZNF534, EIF2B2, MYL4, PCSK2, EIF2A, ZNF749, MAPKAPK5, MVB12A, RWDD3, SLC41A3, NIPSNAP1, TAP2, PLEKHG3, MFN1, PFN4, POLR1B, BTBD2, DNAJC15, ACCS, PRR12, ERCC6, TNNI3K, LRRC20, NIPA1, EVL, RPA2, DSG3, FAM110D, APOL4, P2RX4, CYP4F2, VSIG8, SLC25A41, PLEKHB1, RAB29, UNC119B, FSTL4, ZNF107, PIWIL2, PSCA, B3GNT3, RAD52, RALGAPA1, SLC36A1, ACOT1, SRR, ANKRD36, MRI1, FRA10AC1, HLA-C, FARP2, BRF1, ZNF561, ACAD9, ARL17A, PPDPF, ASB4, TTC4, DDX6, POU5F1, BRD3OS, USP36, NTAQ1, TMEM98, NDUFA3, NTS, C1QTNF6, YEATS4, NARS2, PALM3, TMCO6, SVIP, TBC1D9B, MDGA1, RCVRN, FLOT1, NXN, CSGALNACT2, C19orf44, XXYLT1, BCL2L14, IRX4, ZNF239, IFT27, GBP7, GOLGA6L9, ERV3-1, ARPC5L, GSTM5, RSPH3, CHODL, ELP1, TREH, GJB5, PLA2G4B, CAST, PILRA, CDC26, CBY1, CCDC200, TM7SF3, ZNF587B, ARL16, OR10H1, GRID1, PDK2, RCCD1, UBE2I, NUP85, RIPK1, GMPPB, RMI2, CDC16, ZXDC, ARL17B, CNOT6L, MRPL34, COMMD2, JAKMIP3, ENTPD6, CHMP6, MTG2, VPS11, S100A1, GPC1, VEZT, BRICD5, ARIH2, LRMDA, TPGS2, HSD17B1, DENND11, COQ7, FRRS1L, A4GNT, TEKTIP1, CIB2, KLF13, HLA-DQA2, TCAF1, SYCE3, ZNF738, ATP2C2, HYAL3, MTRES1, OR7D2, MMP24OS, KIF6, ABHD4, TULP1, HORMAD1, GTF2A1L, MYO18A, CIAO1, KNSTRN, AKR1C2, ROGDI, KLHDC7A, TDRD9, CDRT15, ARHGEF35, NEK5, NDUFAF8, NOS2, H3-3A, SLC26A1, ZNF266, DAP, GARIN1A, CFDP1, SLC25A27, KIF25, PLPP2, CARS2, MT1E, BTNL3, ASNSD1, SPC25, NUPR2, ANGPTL4, TNN, TAS2R43, STON1-GTF2A1L, PRIM2, CEP63, GEN1, TRIM69, TRDMT1, THAP5, LRRC19, PGGHG, TCIM, PCGF3, L3MBTL3, ZNF260, PEX6, KIAA0753, VAMP1, SAMD13, LRRK2, RPS18, CDC25A, NT5C3B, NDUFA11, RGMB, HLA-A, CANT1, PTGR2, GLIPR1L2, ZDHHC4, MYRFL, PYROXD2, PCM1, KRT32, ORM2, TTC32, ZNF519, RNF130, SPINK8, EPB41L4A, SLC37A3, KIAA1586, CDO1, ATP6V1D, MCM3AP, DZIP1L, ATP7B, ZNF493, P2RX2, TACR2, NDUFAF1, METTL26, GGCX, DNAI7, MRPS9, SULT1C2, CPLX1, ZNF587, CLN6, SLC25A34, SKIC3, ANKRD65, WTAP, DNAAF5, ZNF23, FOXD4, MAEL, CDK5RAP2, TVP23B, TXNDC5, ARSA, ZNF559, KAT8, ATF5, PON3, NUDT12, DHX36, CPNE3, OVGP1, TPCN2, MIF4GD, RADIL, ELOVL2, COX7A2L, INPP5B, SEC14L4, SMIM8, RDH5, SCUBE2, KNOP1, ZFP1, RGS22, IKBIP, NOSTRIN, PNMA8A, FLYWCH1, OR5K2, BORCS7, GPR108, ECRG4, CCDC32, CTSH, SKOR1, FAM174C, SNX19, PPP1R21, CLCNKA, MSH3, LRIT3, SLC13A4, ABCC6, DDHD2, MRE11, CDX2, LIG1, NAALAD2, NLRP2, ARHGAP8, QRSL1, VPS13A, KLRC4, ATM, CALML6, GET1, MLKL, RIOK1, CAPRIN2, PCYOX1L, MAP1LC3A, HGFAC, ITGB3BP, SMARCE1, ZNF100, GPNMB, MAN2C1, LIAT1, KLHL36, SLC2A8, MYO5C, MS4A14, CENPU, PRPSAP2, FAM90A20, NUDT13, KATNAL2, PSD4, SNX11, SLC5A11, TRIOBP, ZNF501, PGAM1, RPS13, NDUFA6, RNF207, WRAP73, CFAP44, ZNF177, CUL7, PEX11A, ZNHIT6, DPH1, APOBEC3G, POGLUT3, HDAC10, BBS2, CCDC66, DEMA1, PPIL3, ARL6IP5, MSL1, IFITM2, BAK1, RTCA, TSEN54, MOGAT2, DKKL1, NPHP3, ARHGEF7, SLC60A2, NDRG3, HSD17B12, RPH3AL, ZSCAN23, RRP15, RGS19, RPL12, BCAP29, KDELR3, DDTL, BEND6, ACSM1, THEM4, ACSF3, ARMH1, SLC68A1, PTPN5, TSNARE1, ASAH2B, ADAM32, MTHFSD, MBLAC1, PCMTD2, PLAC8, TIMM23B, LYRM2, THOC5, CLDN15, ITPR3, NCKIPSD, TSC1, FAAP20, KLRC2, NTPCR, TSPYL5, GPR63, TFIP11, ZBTB40, PON1, DNAH7, MAG, SHMT1, CYP2D7, GAD1, CBR3, QTGAL, STRC, LYRM9, PTPN18, TRMT44, CEACAM19, GBP3, WARS2, LANCL1, LIN52, MROH6, TNKS2, LTBR, TOMM7, HLA-DOB, CCDC122, SLC5A9, DCXR, TIMM10, UPK1A, XRRA1, SMURF2, IFIT5, NUP54, ZNF496, FOLR3, DBNDD1, CANX, TSPAN10, PACRG, ZNG1A, UBXN6, ANXA11, NMT1, IQCB1, GATC, CES1, YPEL3, CACUL1, GNG10, RGS11, BTN3A2, COL26A1, SRA1, SLC22A31, DHX34, SLC44A5, MTRF1L, BMPR1A, ZNF778, F7, ZFYVE28, CC2D1B, SURF1, TMEM245, SOS2, LYNX1, NOL6, PRELID3A, CCDC7, RPAP1, SMYD4, MGMT, TEN1, SARDH, LRPAP1, FHOD1, COA6, POFUT3, GALNT3, NAP1L5, SERHL2, APOE, CASP7, PHLDB3, SETX, DRC11, ANKLE2, APOBEC3C, POMT1, IQGAP1, TCEANC2, RNF166, SIRPB1, DDX55, AGAP6, PIGZ, LGSN, MLPH, CHRAC1, LSG1, TRAP1, PAM16, ASCL5, RABL2B, IQSEC3, MRPL41, PRSS16, CHI3L1, ETFDH, MINDY4, FAM241A, TMEM230, DRD4, EPO, ZNF77, MPP7, ZNF208, SLC2A11, USP40, ADPRH, GABRA5, MPPE1, MICB, FIRRM, SLFN5, CTSS, ZNF514, MSH4, SPATA20, TTLL12, EFHD1, CPNE1, ZNF880, VXN, DNAH5, SPATA7, CCHCR1, ZNF217, SPAAR, ELAC2, IFT74, NCLN, GTF2H5, ICA1, ZNF502, MOGS, HAUS4, HBZ, RTP4, PTPN12, MYO15A, BIN3, GOLGA8O, METTL18, HFM1, DDX31, ITPRIPL1, SFXN4, TPSG1, ACO2, YJEFN3, HDGFL2, SULT1A2, CHRFAM7A, ZNF254, ADAT1, ZDHHC11B, GLE1, SI, ZNF160, FAM221A, CLEC18A, POGLUT1, FANCA, MAPDA, TUT4, LGALS7, DEPDC1, MGST3, ACP3, MED24, GOLGA8N, UFSP2, DNAH8, DHX58, LRGUK, HMBS, ACOT4, SPTLC3, HIBCH, TLE6, FCGR2C, BOLA2, ZNF814, COX6B1, ALG11, SUPT5H, SLC9A3, SLC6A3, FAM149A, TRIT1, FOXN2, ODAD1, DUS3L, WFIKKN1, ZGLP1, WDR97, NEK6, IGSF9B, MERTK, APIP, RMDN1, SASS6, HEPHL1, C1orf174, TMEM86B, UBAC1, RPS9, DCAKD, TCF25, EFCAB6, PCNX1, C12orf75, GOLGA8M, ZNF471, RPS28, ANKRD18A, FLCN, CRYBB3, LGALS9C, IL1R1, GRIN2C, MRPL39, NMB, PEX7, NLRC3, C20orf96, ANKRD36B, ADAT2, DCAF10, SGCA, GPX4, EPS15, TMEM183A, ANGEL2, SALL4, TRPV5, ARHGAP9, GNB3, CABLES2, WDSUB1, WDR73, BORCS8, TCN2, BLOC1S2, CRYBB2, ESPNL, OAF, SLC25A39, ARFGAP3, DGKQ, GRWD1, MMP7, FTSJ3, GRIN3B, PDCD2, MAN1B1, LY6G5C, NADSYN1, SLC35A1, CYBRD1, MTHFS, TRIM66, C1orf159, SIGLEC11, MYCBPAP, FIGNL1, AGXT, IRAK1BP1, DOP1A, KIN, ARHGAP1, NDUFA10, SMG9, KIFC1, CD8B2, CYREN, BTNL8, ERMAP, PLA2G2A, GATAD1, ELP3, NUTM2B, ZFYVE19, EMC1, HAAO, ZNF786, GSDMD, DGCR6L, MRM2, LDHC, CDCA3, LRRC37A2, ATP11B, OR13A1, PSPH, CTSW, C9orf72, TMEM74B, ATG14, TEKT5, CLEC3A, ZC3H3, CNTNAP3B, TDRKH, ACP6, PREX1, ZNF124, RBCK1, TAMM41, NOMO3, AHNAK2, AMH, TMEM220, RASGRP3, CCDC125, GPLD1, BCR, GTF2H2, HSD17B14, SHLD1, DCTN5, TUSC1, CFAP418, UPK3A, PLGLB1, PLAC9, C1orf50, FBF1, WRN, PPFIA1, VAMP3, ZNF575, MAP3K3, NELFCD, CEP104, STK33, CLDN16, VPS9D1, TLCD3A, TMEM116, NME7, PTPA, GCDH, SDSL, ZNF337, RHOD, CCDC77, SELENOW, PDE11A, ZNF717, TBX1, STEAP1, TXNL4A, TCERG1L, PROCA1, TTC34, CHAF1A, USP6, DROSHA, EPHB1, PTRH1, SCRN3, MTG1, SLC22A16, SRGAP1, GRM7, ZNF79, MARK3, AP3B2, RBM44, TJAP1, XKR9, SAP25, PRMT2, SMIM20, SPINK2, MXD3, FKBP2, WASHC3, CLEC12A, ST7L, MATN3, OGDHL, DCP2, ISLR2, AMDHD1, APTX, CNPY3, CYP4F11, ZSCAN21, CNOT7, GSDMA, ENOSF1, UBASH3A, CGGBP1, CNTLN, PGLYRP4, EXOC2, ZFAND2A, ULK4, CDK11A, ZNF454, CENPV, INTS1, BPI, NFASC, AS3MT, DYNC2I1, RPL13, PRKD3, MAP3K10, NSFL1C, CRELD1, MADCAM1, RFC4, TBC1D4, CFAP69, IFT88, NME4, DRICH1, CPSF2, FEM1A, CLEC18C, HLA-DQB2, ATP10B, ATN1, EIF2AK2, ALDH16A1, RPS23, GRP, INO80E, RIF1, C12orf43, TMEM106A, LRRC57, JMJD7, CAPS2, TSGA10, CD151, LGI2, SLC27A2, PMS2, GLO1, PNLDC1, TIMM44, OR52N4, DRC3, COLEC11, L1TD1, CENPQ, ZP3, PPP1CB, ZNF417, ANKRD40, TMEM204, ERCC3, DDX59, DPP3, DHODH, CYP21A2, HAGH, CHRNE, ATOH7, STX1B, KLHDC4, ARMC10, FAM20B, ZGRF1, EFCAB13, ASPHD2, LY6G5B, PARP10, CATSPERG, RASA3, ARL14EP, WDR27, DMTN, PPWD1, METTL2B, VWDE, CTAGE15, CTC1, NUDCD3, AP3M2, PAX8, DPYSL4, THNSL2, CPLANE2, RGPD8, SEC31B, ORM1, CDA, FTCDNL1, CFAP70, HEATR3, RAD9A, RFT1, MALRD1, RAD17, TMED3, U2AF1L4, CCDC154, YWHAZ, PLEKHN1, C3orf38, DNAH6, ADAD2, BCO2, KIAA0930, AP5M1, SETD4, SIPA1L3, NAGA, AKAP3, KCNAB1, GPR35, ZNF43, CEP192, FBXO27, ZDHHC21, IL4, EHHADH, ENGASE, S1PR5, ZNF773, TRIB3, MRS2, SIGLEC12, SKIC2, DNAJC9, GSTM3, CIMIP2A, ZNF396, ATP23, LCN8, CCZ1B, ABHD11, CBS, SIRAL2, MRPL14, MIF, LYZ, GEMIN7, PSMD13, GRIP2, ZNF304, RMP64, TCP10L, DHX16, AXDND1, EPG5, NUP107, IFRD1, NOXRED1, PLEKHA8, DSCC1, TELO2, STOX1, ZNF667, SLURP1, MGME1, MAGI2, YTHDC2, CHKB, CACFD1, KLKB1, H6PD, SNX29, CDC25B, LEPROTL1, ATP13A4, DOK7, HSD3B7, CAMLG, SRD5A3, RPL9, NARF, TXNDC15, CNGA4, DRC8, MAP1B, MGRN1, ATAD3B, TMEM9
Column: Supplementaryfile2.xlsx-S8-Unnamed_2

Genes (1867): ZFP57, CCHCR1, EMP2, ZNF550, COMMD4, SIPA1L3, MLPH, TM7SF3, CENPP, HRNR, FAM194C, SLC25A34, CNPY3, ZNF79, SLC35A1, ULK4, GSDMD, NDUFV3, LPIN1, GFM1, NMRK1, H6PD, SI, VPS9D1, PKD1L1, SIGLEC14, FN3KRP, SLC44A5, DNAH7, SMTNL1, LDHC, CHFR, RIBC2, DRC4, STK33, METTL18, PIWIL2, CASP7, ZNF285, ZFHX2, STPG3, FLYWCH1, FBXO22, SCRN3, CDC25A, NDUFS5, ADHFE1, GSTT2, ATP5MC3, ARFGAP3, GRIN2C, ZG16B, GSTM3, CHRNE, CATSPER2, RRP7A, COX16, LEKR1, NOXRED1, FAM228A, TUFM, ANAPC4, CLEC12A, MRPL20, COLEC11, TAS2R20, TRIM50, DHFR, ZNF223, GPNMB, TMEM220, SURF1, SCAPER, NDUFA3, RAD52, FASTKD1, GPR27, CCZ1, KIN, DCTD, HDDC2, MPP7, LCN15, MAN1B1, ESS2, HLA-DQB1, GEMIN7, HEATR6, TMEM183A, RPS26, GCDH, NBPF3, DHX40, FLG, ERMAP, ADAM32, CFAP44, PPIL2, PTPRN2, SASS6, MRPL30, BLVRA, TRAP1, ASAP1, METTL16, LTBR, TTI1, SERF1A, ZNF175, MBLAC1, BTNL3, HMOX2, GOLGA8N, BKGD, RHOD, ZBTB49, LYSMD4, MGMT, VAMP1, C19orf81, WDR75, DNMBP, SIGLEC12, NSUN6, ZNF337, ZNF266, TUT4, ARFIP1, ZFAND2A, TFIP11, DNA2, NUDT2, POLR1A, CEP290, NLRP2, ART5, L1TD1, PRSS16, PSORS1C1, PPP1R21, C15orf40, SMURF2, OCLN, ZNF396, PARP14, ASCL5, CNOT6L, IGSF9B, TSEN54, VMO1, SCGN, MAGI2, PPFIA1, LGALS9B, RIPK1, KAT8, PPA1, CLDN15, PIGZ, MCC, PIANP, USP36, PSMG4, CFAP69, GAD1, PSCA, TREH, DDTL, ETV7, WFIKKN1, HLA-A, RAPGEF3, CBR3, GAL3ST2, CDX2, HDGFL2, WASHC3, HDAC10, GABRA5, NEK1, ZNF772, FBXW8, ATP7B, CCDC200, DNTTIP1, MRE11, NICN1, ANXA5, NDUFA6, BNIP1, POU5F1, APIP, PI4K2B, SPINK8, ACCS, UBXN6, PCGF3, DNLZ, STAB2, ZNF736, ZNF253, ATG10, AS3MT, ZNF30, ZNF605, SRGAP1, CRYBB2, BAK1, HAUS1, ITIH2, ZNF211, FOXD4, ANKRD18A, BCAP29, FOXRED1, POLM, NSUN7, SIGLEC11, PTPN18, NOTCH4, NQO2, SLC2A8, BOLA2, RABL2B, PYGB, PSD4, DRC9, CBY1, GPR35, AP3B2, ALDH7A1, PREX1, RPS28, CYP4F2, CDK5RAP2, TMEM106A, ZNF454, SMIM35, ANKRD54, CCDC92, SARDH, NTS, SLFN12, SCAMP5, RBM6, TBC1D7, KCNK17, TYW1, GLDC, RPL28, CCDC60, SLC23A1, LYRM9, ISLR2, CTSB, CABCOCO1, MRPL23, SRR, BRF1, SGCA, C1QL3, AHI1, CYP2J2, MRPL41, UBA52, PKDREJ, APBA1, ZNF718, P2RY12, RHCE, ZNF304, CBL, NUDT12, PRPSAP1, LHCGR, DDO, IFT74, SNX32, OR2B8, ARL14EP, HFE, SDHC, ABO, GGCX, MRPS7, SHPK, ZNG1A, ATAD3C, CDC25B, NAGLU, OCEL1, UGGT2, MRPL42, OTOF, RNF213, CHRFAM7A, CCDC82, BIVM, AGER, ALDH8A1, BMPR1A, GPR108, DHX36, GARIN1A, KIAA1586, SNX27, RSPH3, NCKIPSD, COPG2, L3HYPDH, ECHDC3, SLC41A3, ANKRD65, DPY19L2, DNAI7, PLEKHB1, UGGT1, QRICH2, PLSCR1, C6orf163, MAP3K11, ZNF202, PIK3R4, POLA2, WDR41, KHK, MS4A14, TSSC4, KATNAL2, GNLY, SPIRE2, SLC16A4, MAEL, VEZT, MALRD1, EIF3B, SMIM8, EPHX2, MVB12A, DDX6, CLDN16, GABRR2, SULT1C3, IFT27, MOGS, ARHGAP9, CFDP1, RPS23, MRPL54, ALG12, ODF2L, MGST3, GTF2H2, NAXE, SULT1A2, MRPL34, AKR1C2, PDCD2, DRC11, SAR1A, ERAP2, MIF, TMEM26, ACSF3, ANKRD36, ATF5, GOLGA6L4, C12orf75, HLA-DMA, TACR2, SNX19, OR5K2, CEP192, ZNF584, CFAP43, GRIN3B, ERCC6, NCLN, FMO4, BRICD5, WRAP73, LONP1, TBC1D4, GRM7, U2AF1L4, CFAP70, ENGASE, UPK3B, TK2, RPS13, GATC, DBF4B, MTG1, ADORA2B, ZNF429, SPATA20, CHI3L1, ATP2C2, BPI, LZTR1, ARMH1, ZNF384, D2HGDH, SPOCD1, ADARB2, WDR27, CABLES2, BLTP3A, EIF5A, CNIH1, MFN1, CTSW, KLRC2, MOGAT2, GIMAP2, ATOH7, NTPCR, RWDD3, FHIP1B, ATM, ZNF552, DNASE2B, ZNF320, ZNF559, STX1B, ADAT2, CCDC15, PARP2, EML3, TMC8, RFT1, EXOC3, DYNLT5, PALM3, NAGA, EPS15, TAS2R4, NELFCD, VSIG8, DPH1, TCIM, CFAP418, TMEM266, ZNF83, SERPINB11, PWP2, MAP3K3, GTF2IRD2, ZNF600, B3GNT7, CPNE3, NAPRT, CPSF1, LRPPRC, DMTN, ASAH2, PRPSAP2, LRRC46, TMEM74B, SOX5, TVP23B, ZNF587, ZNF587B, IFT38, TMCO6, AMDHD1, METTL2B, ZFYVE19, EFCAB13, DMWD, CHMP6, ZNF517, DDX59, ASAH2B, EPO, TTLL12, LYRM2, CASP9, GJB5, DCP2, CAPN8, ARHGEF35, CAND1, TULP1, SSC5D, GRTP1, EBPL, PTRH1, ACOT2, CALHM6, PAX3, CLBA1, EVL, LRRC15, NOC3L, LY6G5C, CLHC1, CATSPERG, CDO1, PON3, BTBD2, FOXRED2, FRA10AC1, C11orf87, CFAP144, DDX25, NUDT13, RND2, SMIM19, MADCAM1, DNAH10, SYT3, MAN2C1, NUTM2A, TMED3, CENPV, MTFR1L, NDUFAF8, C14orf39, ATP5MC2, KHNYN, HMBS, SEC31B, WHR1, CBLN1, ZNF85, PGGT1B, PTPN5, HBS1L, C10orf88, PARD6B, NDUFV1, GOLGA8O, KIFC2, MROH8, PHYHD1, PAAF1, FAM110D, VPS13A, MYL4, NDUFA11, HCAR3, ORM1, C1GALT1, OVGP1, MLKL, TRAPPC4, MAVS, SPTLC3, MCM7, FTSJ3, ADAT1, ROGDI, TAF1B, RGS14, CDA, IL11RA, AFG2B, ZNF623, COQ7, GRID1, SRA1, LGI2, ZNF717, TPSD1, RBM23, STAP2, ABCC8, NPHP3, RASA3, SCUBE2, ITIH4, BTNL8, RAD17, RCVRN, LRRIQ3, ZNF112, DNAH8, CGB8, SYCE1L, WDR90, SMDT1, FAM174C, ICA1, GPLD1, RNF207, ALDH16A1, ZFP1, SPDL1, DEMA1, METTL27, MAP3K10, ZNF124, PTGR2, SALL4, ATP23, LRRCC1, APTX, CFAP410, SLC25A44, TLE6, PNP, SFXN4, CHODL, EHHADH, PCDHB11, LRPAP1, FBXO17, NOC4L, PGPEP1, LANCL1, DZIP1L, RHD, ANXA11, CC2D1B, TDRD9, FAHD1, MUC12, VARS2, C2CD5, MMP25, DXO, SNX31, ZNF749, ANAPC13, PLEKHN1, PITRM1, PPCDC, TAPBPL, TBKBP1, MAPK12, ITGB3BP, SLC4A5, A3GALT2, LRRC23, ZNF525, GPX7, PMS2, SLC22A31, PLEKHG3, CDK11A, SPATA32, SH2B1, SNX16, C1orf174, KRI1, DHODH, CPVL, PLAC8, CEACAM19, EIF2AK2, RAD9A, ASNSD1, GGH, PLA2G2A, SLC25A41, DHRS4L2, CA8, DCHS2, SLC30A9, ZXDC, TRIM4, SLC22A16, HSD17B14, RABL2A, ELP1, ANKRD40, RNASEH2B, CTC1, RPL36AL, KLHL5, KLRC4, MRPL18, ZNF682, MRPL14, SRGAP2C, SHLD1, IL17RA, EMC1, POLR2E, GPX4, MCOLN2, SLC28A2, DEPDC1, RNASEH2C, INO80E, CCDC32, PNLDC1, ARPIN, POC5, CAPZB, ECRG4, TAS2R14, SACK1C, ZNF814, SKIC3, TLCD3A, SNX11, ZNF660, GCC2, FAAP20, UPF3A, PSG4, LARS1, SPATC1L, CFAP91, SRD5A3, PGAM1, MSH3, XRRA1, GUF1, TRIOBP, PPA2, PABPC4, TBX6, RNF166, YEATS4, CCDC122, NUTM2B, IFIT5, GGACT, ZNF514, RFC4, ZNF77, MARK3, PROCA1, KANSL1, ARPC5L, C1QTNF6, CKAP2, NOC2L, NEK6, MTG2, TCF19, SKOR1, IGHMBP2, ATP6V0E2, MYLK4, CEBPZ, SLC60A2, MARVELD1, SOHLH2, C12orf43, HLA-G, AANAT, SIGLEC16, ZGRF1, LRRK2, KIFC1, LRMDA, TUSC1, GORAB, ZNF501, DUS3L, IVD, AKAP3, SPATA7, IQSEC3, TRIM65, PIGN, HAGH, CD101, GLO1, CDC7, TPSG1, NAPG, WRN, MIPEP, MTRF1L, WDR18, DRC8, CCDC13, RGMB, FIS1, NME1-NME2, LIME1, PLEC, EEF1AKMT3, SVIP, OR52N4, GALNT3, DGCR2, CPT1B, MYRFL, YBEY, PHLPP2, HKDC1, INCENP, KCNAB1, TMEM9, PYROXD1, GPR156, NPC1, ZNF780A, TRIM69, THOC3, SLC25A27, ZSCAN23, XXYLT1, C1orf54, RTP4, L3MBTL3, ARHGAP1, NAT8, PAX8, STX2, TMEM231, TIPIN, B3GNT3, CGGBP1, SYN2, ZDHHC21, RIOK1, CDC16, ARMC10, PSMD13, USP40, PAM16, MTHFS, DRD4, MTHFD1, PACS1, DPP3, PLPP2, CEP44, CARS2, MSH4, CDRT4, BDH2, FKBP2, VN1R1, SFI1, HEPHL1, ABCD3, CANX, BORA, RALGAPA1, ZNF100, FAM149A, AGAP6, ANK1, DNAJC15, MINDY4, PCNX1, UBASH3A, CYP21A2, CNOT7, OGDHL, CDCA3, PDCD1LG2, CYBRD1, SKIC2, BARD1, FAM90A20, CCDC169, LRRC61, SPHK2, UFSP2, F7, PPP1R14A, FCGR2C, PNMA8A, ERAP1, TOGARAM2, SEC14L6, H3-3A, TMBIM4, DKKL1, OPN1SW, DCAKD, ZNF773, COX7A2L, NSA2, DNAAF5, MTIF3, SF3B2, AP5M1, CNGA4, RPS9, CLEC18C, LGALS7, ARL6IP5, ZBTB32, NLRC3, TDRD6, MX1, CNTN6, POLR1D, G6PC2, F2R, COQ5, ZNF528, POM121, NOMO3, AP4M1, CNTLN, MICB, ZFP69, AMH, TIMM10, SUSD2, SLC26A1, PPDPF, ZP3, ACAD9, ATP11B, CIAO1, CDK3, C19orf44, RBM19, MGME1, TSNARE1, CDK10, NMRAL1, TMEM245, ZNF391, TBX1, TMTC4, HSD17B12, SLC7A9, RSPH1, ARL17B, ADPRH, AGK, TTLL11, SRMS, CHMP4C, ECI1, GTSF1, POLR2J2, CYREN, NUP107, SLC13A4, NPIPA5, SPPL2B, DDX11, PGGHG, DDX31, TSC1, PRPF4, ATP6V1G2, RHOT1, TTC3, C3orf38, CCZ1B, WDSUB1, FRRS1L, BBS2, PTPN12, GLIPR1L2, ARNT, THEM4, MTERF4, CD22, VAMP3, DCUN1D4, UNC119B, ACOT1, TXNDC5, NME5, PRH1, RIF1, SLFN5, ELP3, MUC20, MT1E, MTRES1, EXOC2, CALML6, LRRC20, CHRAC1, SUOX, ACTMAP, ZNF665, ARSA, ADA2, ITPR3, TMEM132D, GPR63, MRPL39, NRXN2, DOP1A, CERS5, CCNT2, MRM2, C20orf96, ADAMTS13, SULT1C2, RPL8, TSPAN17, ORM2, LYNX1, CCN6, LCA5L, MRS2, OSBPL6, ENOSF1, C1QL4, NOL6, GAA, DCXR, ZNF786, FTCD, RMP64, DIPK1C, ABCC6, SMC2, PEX6, MORN4, ZNF107, RGS17, ANGPTL4, XRCC3, LSM7, DHX34, RBCK1, ZBTB40, SYCE3, RPAP1, TNN, DENND11, TSPYL5, PPP2R1B, FAM221A, NEMP1, SLC25A51, ZNF669, UVSSA, ZNF98, ZNF322, VPS8, NRG4, MAPKAPK5, AMT, CIB2, SLC5A9, EFHB, SLC68A1, TRIB3, PINLYP, METTL26, GATD3, MGRN1, SLURP1, CEP19, NMT1, AGAP4, CENPQ, CYP4F11, PLEKHH2, EIF2B2, ZNF880, IQCE, SMIM12, PRMT7, FLACC1, DGKQ, VPS11, PROZ, RCCD1, CDRT15, ALDH9A1, MAPDA, RBL2, BHMT2, EMC9, XCL2, PDCD5, WFDC10B, CRELD1, OR13A1, AASDH, CAMLG, GSTM4, COL26A1, FLOT1, APOBEC3G, SPMAP2L, USP6, GDI2, PHOSPHO2, MASTL, KNOP1, EPHB1, TATDN3, PEX7, FSTL4, LYZ, CBLN3, DCAF10, PIGP, BCR, ASB4, UBAC1, STYXL1, ZNF208, GOLGA8K, ERVV-1, LCN8, KRT32, BIN3, DNAH6, PARP10, HSPB3, CLEC18A, ZNF260, MTHFSD, CEP72, CIB1, DNAJC9, PRR4, CRHR2, OR7D2, RTCA, NSUN2, CNGA1, RGS19, NDUFA10, HLA-DQB2, HAGHL, MAEA, ZNF500, PPWD1, ANGEL2, WFDC3, PCMTD2, PLEKHA8, ZDHHC7, CD5, HORMAD1, LINGO4, NUP210L, ATN1, GRWD1, FIGNL1, KRR1, ETAA1, INTS1, NOXA1, PDK2, GRIP2, LIN52, HEATR3, ACOT4, P2RX2, TTC32, TEKT5, VCPKMT, TXN, TCFL5, HLA-DQA2, IRX4, SETD4, ROPN1B, ING5, CHRNB1, CAPS2, CBS, GEN1, ANKRD36B, TMEM129, BRD3OS, MRPL21, RUFY1, ITPA, PI4KA, VAPB, DOCK6, ACSM6, PCYOX1L, DISP2, CEP63, TJAP1, MORN1, CHST3, ZNF561, RMDN1, RRP15, MICA, WDR97, RGS22, COA6, ZNF493, PPIL3, SLC37A3, RBM44, P2RY11, NIPSNAP1, JAKMIP3, CWF19L1, LIAT1, IKBIP, PLOD2, NAALAD2, PPM1N, C1orf50, ZNF436, OTUD3, STOX1, HLA-DQA1, ZFYVE28, TXNDC15, PACSIN3, SUMF1, APOE, DDHD2, VSTM5, GPR17, RASGRP3, CAPNS2, TPRA1, GTPBP10, STEAP1, SLC23A3, NPIPB9, CRELD2, WDR45B, TMEM91, CAPN9, NOB1, ATP13A4, APOL4, TREX1, SFT2D1, TEN1, MYO15A, EEF2KMT, DHX16, PLAC9, FLCN, ZNF519, VPS28, UPK3BL1, ATRIP, SH3YL1, DROSHA, PLGLB1, MROH6, SLC2A5, NARS2, PACRG, YTHDC2, SPINK2, MXD3, TAF1C, FBF1, LGSN, KNSTRN, GNG10, CRYBB3, POFUT3, C4A, CCDC77, RP9, GBP3, NME7, TMEM204, HGFAC, EXOC4, NADSYN1, CD151, CPSF2, ULBP1, S100A1, MSH2, FMC1-LUC7L2, BTN3A2, NME4, TCP10L, EVA1B, ACO2, CYP2C8, EFCAB6, ANO5, KIF25, OSGEP, TPCN2, ZNF677, FHOD1, BCL2L14, OGFOD3, TAMM41, GSDMA, PTPA, CYP2D7, VXN, TAP2, TRDMT1, ZNF575, FARP2, PFN4, HSD17B1, INVS, MLST8, PPP1CB, IL32, ACP3, PCP2, ERVK3-1, ZNF589, KYAT3, AFF3, ATP10B, OSGIN1, SURF6, ABHD4, SPMIP8, NUP42, NAGS, FOXN2, DNAH5, BORCS7, ESPNL, GET1, SEC14L4, POGLUT3, LRRC27, ERV3-1, BLOC1S2, IQGAP1, CUL7, CENPU, DSCC1, ZNF431, POMT1, FAM228B, GSTM5, MZT2A, SLC2A11, NEK5, POGZ, DPYSL4, PRKD3, PIDD1, SPAAR, IZUMO1, KIAA0753, INPP5B, GSTT2B, DHX58, LIPT1, NUP54, RPH3AL, KLHL36, TRIT1, ATAD3B, CERS4, HBZ, ZNF181, IFT88, CYP4V2, HIBCH, BLOC1S3, LRRC57, RDH13, ZNF425, CCDC40, TTC4, LRIT3, PDHX, FBLL1, TCTN2, FBXO27, IRAK1BP1, EML4, ST7L, WTAP, SNAPC4, YJEFN3, TMEM50B, SPTBN5, DIS3L, VWDE, ARIH2, NUTM2D, CDC26, MAP3K2, RPS24, TNKS2, TMEM225B, CCT8, CPLANE2, PROSER3, OAF, BORCS8, CCDC57, PRELID3A, PHLDB3, WDR73, KIF6, PSORS1C2, TCERG1L, FFAR1, AHNAK2, CST2, GOLGA6L9, NARF, SMYD4, EPG5, NUP85, EEF1AKMT2, NXN, NT5C3B, CTSH, IL1R1, ZNF177, ZSWIM7, SCO2, GOLGA8M, DRC3, MXRA7, CAPRIN2, NMB, OMA1, TRIP6, LRGUK, ATIC, PEBP4, ZNF496, ZNF232, CLN6, IFRD1, PGLYRP4, LYRM4, ZDHHC4, RSPO4, LIMD1, UFSP1, SFTPD, SNX29, MERTK, SAXO2, TOMM7, NOS2, FPGT, TPSB2, MSL1, TMEM232, FANCA, STMP1, SDCCAG8, TDRD5, LDLRAP1, COL4A2, P2RX4, MRPS9, OGFR, RDH5, LASP1NB, XKR9, PPIE, NMNAT3, CMC1, SLC5A11, TMEM86B, LONP2, NPRL3, SHC2, SPATA1, SMIM20, CPLX1, NPIPA1, PLAAT3, RAB29, NTAQ1, CHST13, TTC39B, CTU2, RPS18, SDSL, MYL9, IFI16, ABHD11, GRP, OVCH2, HSPG2, DBNDD1, CARD19, TMEM132B, TMEM230, ZNF415, CEP104, TRMT44, ARHGAP8, YPEL3, SELENOW, DCTN5, ZSCAN29, A4GNT, TNNI3K, LEPROTL1, RPL13, MYCBPAP, POLR2D, SF3A3, KLF13, AGXT, ATP1A4, SAP25, TMPRSS2, RPLP2, RADIL, DRAM2, EFHD1, PDE11A, ZNG1B, RNF130, DLG5, SOS2, GPR180, PON1, PGPEP1L, ZNF254, ARHGAP12, PRMT2, CACUL1, FAM241A, GNPDA2, UPK3A, TCF25, UNC50, ZNF160, TELO2, IQCB1, ZNF132, RPA2, ODAD1, MMP24OS, MYO18A, DRICH1, EAF2, SMG9, DRG2, PEX1, CRMP1, WDR11, POLR1B, SRP14, ZNF93, BCO2, NUDCD3, TCN2, BPHL, EIF2A, DSG3, LRRC37A2, UBE2Q2, DNAJC18, GTF2H5, MIF4GD, DDX55, ZSCAN21, YWHAZ, ATRAID, CFHR3, CSGALNACT1, ARMC2, FAM178B, GRHPR, UBR4, ACSM1, OR10H1, THNSL2, MRPL35, HRAS, RGS11, PRR12, TCEANC2, NPLOC4, SLC25A23, DHRS1, OPRL1, TXNL4A, ZNF23, ZNF597, CES1, ZNF302, BEND6, DOK7, PCSK2, ENTPD6, FIGN, ZNF43, WARS2, NAA38, GATAD1, ETV4, ARHGEF7, KLHDC4, CEP85, CEP41, EPB41L4A, GPC1, CCDC137, ASNS, CCDC125, NAP1L5, CTSS, TIMM44, HFM1, PSMG1, S1PR5, SEMA4A, NSFL1C, DAGLB, ADAD2, TRMO, TRPV5, MUL1, GLE1, MED28, ELOVL2, RPL12, RPL9, CANT1, BTN3A1, VPS53, SAMD9L, THOC5, TEKTIP1, TTC34, MRPS10, IMMT, CENPS, ZSCAN1, ARHGEF37, JMJD7, TTC38, SULT1A1, SPG21, SARS2, SERHL2, FAM227A, TAS2R43, KDELR3, UBE2I, ZGLP1, NDUFAF1, NME1, STRC, CD59, TTC12, MAP2K5, SUPT5H, FEM1A, DYNC2I1, SLC38A10, GBP7, CNIH4, RGPD8, LY6G5B, HELB, LIG1, SLC67A1, ZNF738, GGA1, XRCC2, IFITM2, STON1-GTF2A1L, FIGLA, SMARCE1, SLC66A1, MIS12, MYO5C, ATG14, C19orf53, ATP5IF1, HLA-DRB1, HAUS4, LY75, KANSL2, NMUR1, CDH23, MRI1, ELAC2, TCP11, SLC6A3, MCM3AP, CCDC7, GMPPB, HSD3B7, DECR2, KIF3A, QRSL1, NFASC, POMZP3, CIMIP2A, LMF1, HLA-DOB, CACFD1, QTGAL, ZNHIT6, SAMD13, ANKLE2, TDRKH, KLHDC7A, ETFDH, SPC25, POLI, ATP6V1E2, INPP5E, ARL17A, THAP5, CHAF1A, TPGS2, FAM47E, ACTR1B, MPPE1, GSTO2, KLKB1, NINL, ZNF544, TRPV2, MTX2, C8orf33, TMEM144, NIPSNAP3A, UPK1A, ZNF217, CSGALNACT2, TSGA10, IFI27L2, BTBD16, NDRG3, MATN3, IQCN, ZNF239, PLA2G4B, NOSTRIN, TIMM23B, MED15, APOBEC3C, GXYLT2, TMEM80, SPSB2, PRIM2, IFITM5, SETD9, GTF2A1L, NUTM2E, CLCN7, CAST, SETX, THBS3, GNA15, SLC9A3, ORMDL1, MED24, COX6B1, NFXL1, MAG, ZNF257, ACTN2, PILRA, NPHP4, RMI2, ZNF713, PEX11A, WASHC2C, DGCR6L, ZNF534, PGAP3, ZNF778, SPATA6L, CYSRT1, IHO1, PCBP3, ZNF404, LSG1, SHMT1, PYROXD2, ARHGEF39, LRRC37A, TRIM66, DBNL, PSPH, CCDC66, MAP1LC3A, ZNF155, MMP7, KIAA0930, HYAL3, SLC36A1, LGALS8, HAAO, DAP, GTF2H1, HLA-C, GNB3, DCAF4, AP3S2, TMEM98, MAP1B, CIAO3, CBR1, CPNE1, HLA-DRB5, C1orf159, FKRP, SIRPB1, CD8B2, LY6D, PCM1, SLC25A39, ARL16, ZNF502, C9orf72, AGA, MCM8, ITPRIPL1, ZNF417, TMEM116, CHURC1, ZC3H3, TRAPPC12, AXDND1, PILRB, TSPAN10, CCDC154, ZNF667, PRAC2, ATP6V1D, POGLUT1, FIRRM, GRK4, MON1B, NME6, RITA1, CYP2D6, AP3M2, GPR132, MLXIPL, CYP4F8, FAM221B, PM20D1, AMTN, SLC35E2B, LDHB, TBC1D9B, CRYZ, MDGA1, GIGYF1, ZNF333, FTCDNL1, DCT, SLC27A2, FAM170A, C1QTNF9, ASPHD2, ALG11, DFFB, DNAJA1, ACP6, SIRAL2, FAM20B, CLEC3A, MYCL, IL4, COMMD2, ERCC3, ZNF34, CHKB, CDH4, EXOSC6, FOLR3, LRRC19, BSND
Column: Supplementaryfile2.xlsx-S9-Unnamed_2

Paper: PMC13038432
